Paper: PMC5548889
Source: Rummagene, which extracts columns of genes from supplementary tables. Genes are given as human symbols even where the study used another organism, and not in the table's order.

Column: CAM4-6-1976.nxml--Symbol
Caption: to verify their differential expression using qRT‐PCR. These target DEGs are listed in Table **4**  Validation outcomes of target genes via next‐generation sequencing (NGS) and quantitative real‐time reverse transcription PCR (qRT‐PCR) separatelyHOXD10MAGEB17UGT2A3HOXD11UGT2B17CYP2W1ADH1CCKBSLC39A2PCP4SLC13A2HOXB13PRAC1SPP1KLK10HCAR2IGFL2CXCL8SLC11A1PPBPHCAR3MMP3FCGR3BOSMCXCL6
Genes (25): ADH1C, CKB, CXCL6, CXCL8, CYP2W1, FCGR3B, HCAR2, HCAR3, HOXB13, HOXD10, HOXD11, IGFL2, KLK10, MAGEB17, MMP3, OSM, PCP4, PPBP, PRAC1, SLC11A1, SLC13A2, SLC39A2, SPP1, UGT2A3, UGT2B17

Column: CAM4-6-1976-s001.xlsx-工作表1-Symbol
Caption: 17, 21. Therefore, 22 upregulated and 73 downregulated DEGs were included after filtering (Table **S1**)  Table S1. Potential target DEGs  Click here for additional data file
Genes (88): ADH1C, AZGP1, BCL2A1, CCL18, CCL24, CCL3, CCL3L1, CCL3L3, CCN1, CD163, CEL, CES1, CHI3L1, CKB, COL15A1, COL4A1, CSF3R, CTSE, CXCL6, CXCL8, CYP2W1, DKK4, FAM3B, FCGR2A, FCGR3A, FCGR3B, FPR1, G0S2, HCAR2, HCAR3, HOXB13, HOXD10, HOXD11, HSPA2, IFI6, IGFL2, IL1B, IL1RN, ITGA5, ITGAX, ITLN1, KLK10, KLK11, KLK7, KRT23, LEFTY1, MAGEB17, MMP1, MMP3, MT2A, NXPE1, OSM, PCCA, PCP4, PLEK, POSTN, PPBP, PRAC1, PRR9, RARRES1, RBP4, REG1A, REG1B, REG4, RETNLB, RGMB, S100A8, S100A9, SAA1, SERPINA1, SERPINE1, SIRAL2, SLC11A1, SLC13A2, SLC39A2, SOD3, SPINK4, SPP1, SPRR1A, SRGN, SULF1, TACSTD2, TFF1, TIMP1, TLE2, TREM1, UGT2A3, UGT2B17
